Paper: PMC5964558
Gene lists read by software from the paper's tables and supplementary files (Rummagene). Names were converted to human gene symbols, whatever the organism studied; row order is not kept.

Column: BMRI2018-3848560.nxml--Unnamed_0
Caption: SMR in this study. After strict Bonferroni correction, SMR identified 20 BMI associated genes (**Table 1**)  List of significant genes identified by SMRβBMISPI1APOB48RMYBPC3SPNS1MAP2K5FNBP4NT5C2HS.371060GTF3ASBK1C18ORF8C5ORF37NPC1ADCY3ARL3L3MBTL3SAE1CUGBP1ZNF668WHRWARS2
Genes (17): ADCY3, NPC1, ARL3, ZNF668, MAP2K5, FNBP4, APOBR, GTF3A, L3MBTL3, SAE1, NT5C2, SPNS1, WARS2, SBK1, CELF1, SPI1, MYBPC3
